Paper: PMC12170858 (part 3 of 3)
Gene lists read by software from the paper's tables and supplementary files (Rummagene). Names were converted to human gene symbols, whatever the organism studied; row order is not kept.

Column: 43856_2025_934_MOESM4_ESM.xlsx-Figure4_b-Hugo_Symbol
Genes (474): EIF3M, ZNF318, ARFRP1, AFF1, ATF2, GNPAT, SLC8A3, RSPH3, TMEM50B, R3HCC1, CRACD, XIRP2, NUP210L, SLC22A13, RGL1, STAB2, KCNA6, COL6A3, CELSR1, FARP1, VPS13B, IL7R, FOLR2, PTK2B, RELB, CENPE, TLR9, HADHB, DPP10, MCF2L2, ANLN, C1QB, DCC, MICAL1, SMOX, CYP2A13, RNPEPL1, ZC3H3, SIDT1, IL33R, UQCC1, KYNU, TUBB2A, RCSD1, HNRNPA1, ADAM19, MADD, TTC3, GPR161, NHS, SHROOM2, CLVS1, ZNF835, ZNF208, RANBP1, ZNF277, WBP4, TTN, SHCBP1, KIAA0319L, PLD3, NAXD, AGER, C6orf132, MACF1, CLCA2, TLL1, BCORL1, RBSN, ADAMTSL3, OTOG, TDRD15, ANKRD26, PI4K2B, S100A7A, TACR3, MED14, ARHGEF7, LGALS2, ANKEF1, DMRT2, CECR2, GRIN2A, RPS6KA2, SNRNP200, NAT2, CD163, DPP9, KCNJ15, LOXL4, TNPO1, SLC29A1, DHX32, FGFR2, F2RL2, TRPM7, SCARF2, NLRP1, DTX3L, SLC6A5, PSMA8, ARNT, SIK3, COL4A3, HOOK1, C1QTNF6, CLCN1, DDX3X, RFX2, FGD1, RASSF5, TSPAN4, SCN11A, KRTAP10-8, APCS, OXGR1, GAPVD1, ZNF280C, CILP2, MUC2, PDGFRB, STPG1, ELP1, TBC1D25, KCNH2, PNMA3, SH2D3A, PABPC3, WHR1, CFHR5, NLRP14, AMER3, ERICH6, GOLGB1, ABCA13, KLHL4, PNLIPRP1, KLC4, PRKRA, ZNF28, SCN10A, PKLR, MUC16, RAI2, NOVA1, ADAMTS13, NUDT14, ZNF831, PPA1, SLC25A21, RAD51B, MSI1, SRARP, ARHGAP5, CPB2, OSTC, TTLL6, TRIO, SMG5, PLCB2, EPHA8, ERCC3, SERPINA6, EDIL3, MPPED2, MUC4, WNK1, COL19A1, KLB, ABCA3, MAEL, PSG1, MTUS1, EIF5, DAW1, HSPA4, MAGEC2, BRAF, MYOG, EPHB3, ST14, CPA3, FBXL4, ARSA, GUCA1B, ZNF543, TRAF1, EPHB4, SERPINB1, GRIPAP1, TBC1D30, OTOF, FGL2, INF2, COL11A2, HOOK3, ETV5, ZNF217, MYH13, PGBD3, SMR3B, STAT1, ADAR, NUP98, GGA3, GOLGA5, TAF1, NPSR1, GRIK4, SLC39A12, FAAH, RBM19, FMNL3, CNGA2, CMSS1, PRC1, APOB, XIRP1, DTX1, DAO, TAF7L, SPTSSB, TPM4, ROBO4, GLI1, CDK15, ITGA9, PLOD3, UGT3A2, TPTE, ABL2, MEI1, ZNF438, PTPRC, EPS8L3, RCE1, PRR23C, EXOC2, DGKG, OR12D3, IL3RA, SLC22A8, NRG1, PCLO, FGFR1, PRDX5, KRT76, NUTM2G, ZNF786, MAGEA1, MAOA, BAZ1B, DNAJA3, TRPM1, TP53, ZCCHC14, TXNDC15, LRRC14B, SMARCAL1, SYNE1, CYLC2, TEKT4, MAGEB16, SLC4A5, POU2F1, AQP8, BEND7, ARL4C, MTMR3, CTU2, DPEP2, ARID1B, HM13, SPDEF, CARD6, OLFM2, ATRX, OR51B4, CDKN2A, AMPD2, BRCA2, RAPH1, OPRD1, ANK3, GALNT5, DNAH17, PKD1L1, CDH1, VEGFD, KRT17, PLIN1, PCDH20, SPO11, TRIM36, ARGFX, NOP9, EXOC3L1, ZNF25, SEMA5B, SLC16A14, SCP2, ADGRF4, GGA1, PSME4, SERPINE2, LMOD1, STX12, TENM1, RAB3GAP1, ZNF862, GNB4, SUSD3, ENPEP, IL1R2, PCDH19, SYT1, BIRC6, MYH11, PSPH, MYO15A, OR1J1, GCNT4, ANAPC5, PJA1, MYH1, PCSK5, UTS2R, MYRIP, GRIA4, OTC, OR1J2, PGBDF, PPP1R3A, PTPRQ, SYT14, LHX3, CLPTM1L, STARD8, NID2, USH1G, FKTN, POLH, ARMC6, PLS3, TMEM39A, FOXP4, NPTXR, OC90, RREB1, CEP85L, MAML3, AVPR2, TOGARAM2, DNAH9, RADX, CRACDL, PXDC1, KIF1C, SMC2, SF3B1, AKAP6, EPHA10, DHCR7, FAM234B, NSMCE2, PTPN13, TNFRSF8, DCAF12L1, BGN, PRRC2A, FZD7, ZBTB41, GRM5, PANX2, ABCA12, ADAM29, CNTN6, ZNF880, TTBK1, MIA2, NAA25, SIX4, LRP1, MGAT4A, CSF1R, RIPPLY3, NOC2L, ATG9A, NOTCH4, ANKRD18A, GFRAL, KCNC2, PIGN, PHC1, SEMA4C, SURF1, MMP2, GRIN2C, MYLK2, SYT3, NLRC5, EXOC1, SLC4A1, KNL1, RELN, DNASE1L3, MAGED2, MSH6, SPATA13, CACNA2D3, DUSP12, PLCG1, TESK1, TRAPPC10, PKN1, MAK, ADGRB3, WFDC1, GABRP, TRPC4, GAB2, ZNF546, MTMR8, DCP1B, SCARA5, MYBBP1A, NPY1R, ALS2, DYSF, ARHGAP33, KATNA1, JUP, HTATSF1, COL7A1, TRIM25, DLGAP4, GUCY2F, USP29, FRYL, NRCAM, RFPL4A, SREBF2, FAM217B, TSN, SMARCAD1, LRRC7, ACO2, NXPH2, TRIML1, NSD2, MAP4K1, XDH, MDC1, FNDC3B, MAPK13, SEMA4G, PTBP3, RPRD1A, CRISP3, MSH5, TNXB, ADRA1A, ZMYM4, GRIA1, CCNT1, GRHL2, ZNF614, ACHE, OR4S2, ZBTB3, AKAP9, CNOT12, EDRF1, VCAN

Column: 43856_2025_934_MOESM4_ESM.xlsx-Figure4_g-Hugo_Symbol
Genes (1609): GNG12, CBX4, PLCG2, DRC12, DLX6, PHF3, LAMA3, GPATCH1, LOXL3, TBX3, POLL, NLRP3, GPANK1, EPPK1, MVK, DDAH2, CCDC18, TSC2, DNHD1, MYRFL, GBGT1, IL31RA, HPD, FOXJ3, CLCN3, GNAZ, FKTN, TNXB, PNPLA2, GLYR1, DRC2, DDX27, KRABD3, SH3KBP1, RASAL2, DVL2, CXCR4, BOK, TAF6, TNFRSF11A, MTAP, HECTD3, PEAR1, DDX19B, BAIAP2L1, PLAAT4, SETX, IFT172, GATA2, ARHGEF19, PPCDC, LGR5, PPP6R3, PDCD1, NTN4, KCNA4, TGFBR3, HIC2, AKAP13, SPEG, FRMD8, ADAD2, ANKFY1, GZMM, RNF6, ZZEF1, VHL, PTEN, CHTF18, ARPP21, NAGPA, WDR5, TRIM17, CDYL2, USP21, BAG3, MRPL2, SCAF1, TMEM143, ZIC2, RYR3, ELFN1, GOPC, SDK2, HDAC4, ZSCAN20, COL12A1, PRRC2A, SLC67A2, SRRT, KAT8, WDFY3, ZIM3, MMP19, MAST4, ALOXE3, FAM178B, B2M, TTI1, MYL11, SOX17, STYXL1, MAP7, DNAJA4, SH2B1, PKN1, TCERG1, KHDRBS2, SYNPO, FLAD1, LAMA4, ADAMTS5, PAPOLA, PKD1L2, GRM6, GFUS, ARHGAP27, SPRY2, NT5M, MCIDAS, KCNC4, SLPI, TYK2, RETSAT, NKD1, VANGL1, MAMSTR, TFE3, DMRT2, TPO, NFATC4, TMEM200C, CABIN1, MACF1, SRRM5, KDM6A, ECSIT, CDKL3, SGPP1, EYS, CEP250, CXorf58, TMEM178B, ARHGEF9, SYNPO2, NGF, PIEZO2, ATXN7L3, ZNF318, SYVN1, AKAP12, IRX5, INPP5B, CRTC1, RBPJL, PHF20L1, PSORS1C2, AOC1, PDE6A, IGSF3, SBF1, ZFPL1, CPXM2, PDGFB, MIGA2, DOP1B, RAVER1, LRP2, PCDHA3, MBD6, TFAP2E, TSSC4, PSMD1, AAK1, ZNF462, SF1, SRGAP1, LIN7A, DHX37, SALL4, CACNA1A, LHX4, PES1, SYTL3, ANO9, SCAMP2, HES1, TNFRSF10B, INSM1, M6PR, IPPK, KCNH2, TWIST1, CNNM3, EPHA10, HEYL, PIGB, PCOLCE, ARSA, MINAR1, PPP5C, ITGA9, STARD13, CNPY4, ART5, NLRP1, SNX27, DLC1, SYNPO2L, ABCD2, TRIM64B, CARNS1, RIF1, ECM1, DOCK3, B3GALNT1, NFE2L1, SRSF10, SYCP2, TNP2, AHNAK, SGSH, ZNF831, NIPA2, ATP13A5, LAMA1, ACKR1, ADARB1, SP1, LHX1, PPP1R12B, NCAPD3, DACT1, MYO1A, TICAM1, NSD2, KCNB1, RPRD2, ELF4, NLGN3, NRXN1, RPL10L, ARSI, EPHX1, GON4L, JPH3, CCDC66, FLYWCH1, PCDHB12, MAP4K2, COL5A3, IGF1R, LMTK3, EPHA6, EPB42, LGALS9B, COL27A1, JARID2, PRKAG2, CCDC74A, RTEL1, NR0B1, RBMXL2, PKP3, BICRAL, ZNF710, CACNA1E, TLE3, SH3GLB2, RUBCNL, IGSF1, KIAA2013, GPATCH8, KANSL1L, ADAMDEC1, SRRM4, RPH3A, TCL1B, NOS1, NFKBIE, BAHCC1, HSPA1L, VASP, LRRK2, DNAH3, CNOT12, AP2A2, DAPK1, PROX1, SEMA6C, GOLGA6L2, ZHX3, KIAA1549, RALGAPA2, ERMP1, GPN3, ABO, ASCL2, HOXB3, LRRN2, SEC14L2, KLHL26, LBX2, SYMPK, LTBP2, SPN, PARP12, P4HTM, MMUT, IFFO1, TIMM17B, SRPRA, ZNF528, GCDH, SPANXN3, HHIP, GRIN2B, AKAP8, RBM6, RGL3, CRACD, FRMD3, TRIM46, OSGIN1, PPP1R12C, F5, OSM, ADAMTS3, SENP2, ZNF200, NLRP2, DXO, USP20, ITGAL, AUTS2, PDIA4, CPSF1, CLIP3, COX6A2, PHF2, RHOBTB3, NR1H2, MSH6, RYR1, UROC1, RTN4, TMEM39B, PPP1R13B, MTG1, MCAT, C8orf89, VPS13B, MCAM, WDR77, ADCK2, C22orf31, UBE2K, KCNQ3, DCAF4L2, WAC, P4HB, XYLT2, MAP3K4, CARD11, MPP2, MEGF8, PSORS1C1, CDK12, MST1R, KIF3C, GABRQ, ROR2, TOMM70, COL11A2, CC2D1A, PCDH15, TGM1, DCTN1, MUC19, BAX, CES4A, NOS2, TST, COL8A1, DNAH11, RAB8A, JAM3, TRMT2A, NACC2, CCDC182, CYP17A1, BACC1, NKX2-8, YTHDF2, CAP1, HNRNPK, JAG2, MAP7D1, DSCAML1, CCAR2, VWA3B, FDXACB1, EIF3B, CST4, TRAK1, TCF15, EIF3G, ZFP36L1, SPON2, CIMIP1, VCPIP1, SUGCT, CCDC87, PRPF40B, DLG1, OLAH, ITGAV, PEG3, NPNT, SERP2, LRRC3B, ANPEP, TRAF1, RCAN3, GIGYF1, SMTN, ARSJ, NET1, PAMR1, MTMR9, RELA, TACC2, CIMIP2B, HSF4, NUP210L, KCP, ATP2B2, KCNQ2, DPH1, UQCC1, C1R, GALNS, HDGFL2, FNDC4, ZFHX3, NDUFA10, NOVA1, RTL1, TAF1C, MYCBP2, CAMK1D, OTOGL, FSD2, CYGB, NHSL3, ZNF609, HMCN2, IFNLR1, BOD1L1, DENND6A, HBP1, FUT7, SSC4D, ZSCAN5A, DDX59, VIRMA, COL16A1, MTCL3, SIGLEC11, PPM1H, NOTCH3, HECTD4, TP53, SMO, RGSL1, SARS2, FHOD3, MAGEE2, MRPL12, TAF3, TIPARP, GGA3, MAP4, MRTFB, BCORL1, NRM, PLXNA1, KLHL21, VIL1, POLH, PHGR1, DORIP1, NCAM1, KLF6, ILK, REPIN1, MYEOV, LAMP2, PHACTR4, SHC1, MICAL1, FAM222B, KATNIP, NYAP2, FBXO46, PCDHA7, CCDC28A, KIRREL1, HSPG2, B3GALT6, DNAH1, ZFYVE9, TEAD2, PGS1, ZNF783, KIF1B, TNK2, TENM4, FAM3B, ADNP, TMEM175, FAM120A, ZMYM6, FAM161A, CARMIL3, DLD, TNKS2, BIVM-ERCC5, BCL9, AGRN, LORICRIN, PSMA7, FMNL3, DTX4, PDE3A, IER5L, RING1, TLR9, TXLNA, ST6GALNAC1, NXPH3, HLTF, INSRR, PWP1, G3BP2, LRP4, ARHGEF7, GPD1, ZBTB20, AGER, FGF22, JADE2, FCGRT, SUSD2, GEMIN4, ARHGAP10, CATIP, G6PC3, HIRA, DGKG, ZFP57, MOCS2, ABR, FBXO34, HSF5, LRP1, MMP25, LDLRAP1, C14orf93, LCOR, MKI67, ZNF8, TNPO2, PARP14, GRM2, PRRT2, ABCA12, EIF4EBP3, CTSA, PFAS, RFX7, FBXL19, FKBP10, PRR36, ZBTB17, ITIH5, H4C13, PRR5L, RNF39, GALNT6, ATXN1, STPG3, GRIN2C, IQCF1, RGS16, EZR, B3GNT9, MEGF11, TMEM164, MT1E, DDC, ARL8A, SESN2, ATP2B3, TXNDC17, PITPNM1, VWA5B2, CDKN2A, FANCI, ITGA7, PHF14, CCDC184, EIF2S3B, GLI3, LOXL2, MAPRE3, NOS3, TSC22D2, KCTD19, DCUN1D4, ZNRF3, IGSF8, ABCC12, PRDM10, MEPCE, UBR4, DENND4C, ADAMTS10, PTGDS, NIN, SRRM2, ZFP28, ASXL2, CD84, ALPK2, ZNF469, MUC4, PROB1, HDGF, ARHGAP18, RRP9, TTF1, DCST1, KCNH4, RIPOR1, RIOX1, EVPL, TEX19, MFRP, EHMT2, NEDD4L, NECTIN1, PXDN, NOL6, NUP188, PTPRS, PTPRT, CLK1, GAS6, EGLN2, AP5S1, USP42, LCN15, NDUFB2, KIF1A, CFAP184, MCM7, PITPNM2, TRAPPC9, AGO2, TTC21B, SFRP1, PLAGL2, ADNP2, NR2C2, IGSF9B, ARHGAP35, FAM181B, EXOSC4, PLK3, TSC1, KIFC2, FGF9, ZNF574, GPR25, ASXL1, GUCY1B1, AMPD2, MAGEL2, NACA, NFIA, TAS1R3, LARGE2, TSSK1B, LSM14B, TUBGCP6, PLOD3, ZNF800, NPC1L1, PLEKHA6, AP1S1, CRTC2, CAMTA2, NACAD, CEMIP, LAMB1, ELMOD3, BRPF1, HNF1A, PGAP6, TEAD4, MMP11, AHNAK2, SPOCD1, XCR1, ZDHHC8, HCFC1, C6, DCBLD2, CAPN1, SYNGR3, RYR2, DUS3L, SCN10A, ZNF70, LRRC41, CXCL2, LCT, ERV3-1, POLE3, IFT122, SERINC4, NCSTN, NCKAP5L, MAMDC4, KNOP1, EXOSC10, ERVH48-1, CCT3, FCHO1, PSME4, PLOD2, CARD8, PDCD7, CASP2, PHLDB1, PPRC1, EPCAM, MAP2K7, HGSNAT, ANAPC16, ARHGAP4, SAP130, PYGO2, NDOR1, RALGAPB, TIFA, TMEM79, COQ8B, COL4A1, PRC1, GLI2, SORBS2, SAMD14, KDM7A, MYO18A, RASIP1, KCNB2, MC1R, SPATA2L, RBM15, STAT5B, ITPKB, ALG11, FIGN, HCK, MRGPRX4, MAP1S, FNBP1, LATS1, ECE1, ARFGAP1, RECQL4, RNF43, GPT, TMTC3, ZFP36, ARHGDIG, PLXNA2, CACNB1, PIAS3, TSPYL5, TMEM161A, HYKK, LIMK2, FGGY, DOCK2, TASOR2, APC2, NOX3, PTOV1, EVI2B, ADCK5, CD5L, KLHDC9, BOC, DOCK4, MEGF6, LTK, VPS13D, PPP1R18, SON, PLXNA3, ATM, WARS2, YTHDF1, DDX49, PHKG1, POMGNT2, ITGAX, KIAA1217, GALNT15, HAND2, TP53TG5, ICE2, AXIN2, TNFAIP3, TUBA3E, TRPM6, CC2D1B, SIX3, PHLDA3, LRIT1, OXCT2, TNS1, GDPD5, ITGB4, HRNR, SPI1, UCP1, USP35, RNF26, WDR90, OSBP2, RNF185, FLT4, TULP4, WDR87, POU5F1B, CSNK1D, TTC9, MUC2, ANXA11, MARCKSL1, POGK, C6orf132, PHF23, TJP1, USP34, H1-2, TNFRSF12A, DOCK5, TRMT44, OSBPL7, PPP4C, OPHN1, RFXAP, WDTC1, ZNF142, TAF6L, CSF2RB, TESPA1, ARFGAP3, RASGRP3, ATOX1, SSC5D, PAX6, MFN2, PWWP2A, BAG6, DACH1, KSR1, POLM, PPP2R3B, CALHM3, SGMS1, GPR161, TMEM170B, TRIM67, FAM187A, ZNRD2, ADAMTS17, FAM193A, DROSHA, CHML, NTNG2, ZNF133, ZNF629, FRMD4A, PLK1, COLEC11, ZNF516, JMJD8, FOXP4, ALS2, GCGR, RPS24, PIH1D1, NPAS1, PRMT3, ATP5MF, SEZ6, PRKG2, BRD7, WASF3, JUNB, FAM234A, TTC1, BRSK1, BCOR, CR1, DOC2A, GDAP2, ZNF2, EFCAB12, SEC16A, BAHD1, MAPT, CILP2, PPFIA3, TIE1, PAM, SYNGAP1, RINL, PLEKHA7, EXT2, C2CD3, CAPN3, CCDC88B, NCKAP5, PPL, FREM3, ANKMY1, ITPR3, CLSTN3, USP15, IGDCC4, CSF3R, COL14A1, ZNF518A, FXR1, MAN2C1, DAB2IP, CNTNAP3, PDXDC1, HEATR5B, CST5, PLA2R1, LAT, ZFHX2, CTBP2, HTR1E, USP9X, HECA, CCDC85A, MUC5AC, UBQLN2, SNX16, DNAH6, IKZF4, PDE1B, SAFB, MEX3D, LTBP4, TSPYL2, PDK2, WDR91, TMEM39A, ADH4, RHPN1, TCP10L, SUGP2, NAV1, CACNA1G, SH3D19, CHD8, ZNF106, DPF2, CDH10, SEMA4C, SOD2, CDR2, ZFPM1, GPR146, RNF183, GRIK2, PLXNB1, CLRN3, LCE2C, RIC3, ABCA3, ACVR2B, ZAN, DNAH5, HELZ, MAGI2, CHD1, SRCAP, SCN2B, TTN, INTS5, PTCH1, TRPM5, TBX4, CNTLN, CFB, TRIM35, MRPS15, VPS4B, ADGRD2, CSMD1, LRG1, TNRC18, PROX2, OTOS, DENND4B, STXBP2, CEL, BLTP3A, FRMPD4, FHIP1B, BTN3A3, SPTAN1, AK8, TOX4, RBM33, ITSN1, ZNF317, RAPGEF2, U2AF2, RGS6, CAPN10, CTHRC1, ARAP3, FZD1, EML2, PALM2AKAP2, SPOCK2, C6orf89, ITGAD, MEF2D, TRIM24, LRRK1, TRIO, TANC2, MAP3K10, CRPPA, LAPTM5, STC2, NRIP1, ZNF577, NUP214, ZNF444, P2RY8, SUV39H1, MYO18B, GALNT8, ABCB7, TSPOAP1, TP53BP2, SNX15, CKAP5, FAHD2B, RBMX, MUC22, ZBTB7C, TEPSIN, PLCD3, TRIP6, MYOM1, STARD9, STAB1, CEP131, SEMA3B, RUNX3, MCM4, VWA5B1, POFUT2, TSHZ3, ZC3HAV1, AP1G2, MYOM2, GOLPH3, ARHGEF2, CYP2D6, DAPL1, PDPN, MYO10, WNT1, RD3L, IRS1, DOK1, TMEM67, CDH4, WDR55, SURF2, TONSL, CD58, NOL4L, POTEJ, LARP1, ATP2A1, TCF7L2, GPATCH2, NOA1, SLX4, ATG2A, RTN4R, MGRN1, ADAMTSL1, CTU2, NWD2, BCR, MAST2, GADD45B, PIK3C2B, CFAP97, ZMYM3, SMARCA4, DIS3, AMOTL1, ALPP, CELSR1, PML, TFF2, B3GALT5, FOXO1, PSD, SNAPC4, KRT73, NUDT9, POLG, KCNMA1, UPF1, DAGLA, PAQR6, SAFB2, ZNF513, EEPD1, PIGO, CDH15, OLFM1, MUC16, EGR1, DPF1, TBX6, TAS1R2, TSN, RGMB, ARHGAP30, CHPF2, ZNRF1, UNC79, PTRH1, ZDHHC14, PAX5, CGNL1, CHD3, MAZ, CDC73, LDB3, WNT16, N4BP2, DIPK1B, DUSP6, ADCY8, FBXO10, SIRPA, YLPM1, AQP1, SPSB2, ERVV-1, GP6, AGT, PLEKHM1, LRP3, KCNAB3, RNF208, ZNF608, AZU1, SP8, TRAF2, RNF113B, MROH8, MIDEAS, ZDBF2, PRDM15, CYP2E1, MYRF, GPR179, ARHGAP33, RGL2, FECH, CNTNAP5, AP5Z1, INKA2, DCXR, WNT2, TMEM151A, PNPLA5, HAX1, LZTS2, ANKIB1, HTRA2, R3HDM1, CIT, PLAC9, DENND1C, CLCNKB, RNF19A, SPRED3, FAM120C, TRNT1, TTBK1, ASAP3, SHISA5, COL2A1, EML5, LMNA, POM121, KCNK13, PHF1, PCDHA2, SCAF4, ALG12, PXN, ACVR2A, BRI3BP, RGS9BP, HRAS, KMT2B, ODF2, FKBP6, CYP11B1, RAVER2, ADAMTSL4, ZFP36L2, PCDHGC3, ARMC7, MAT1A, ACVR1, FLNB, SELE, ABL1, ADCY1, TCF19, ZNF467, GALNT11, FST, RNF31, FLCN, MYOCD, ABCA2, SHANK3, NAA35, MRTFA, PNLIPRP2, ZNF865, FGFR3, ZSWIM8, PSME3, ALX4, STRADA, PDZD2, KCNA10, TIMP3, MPST, PPOX, KIF16B, EBNA1BP2, B4GALNT4, HGFAC, TSC22D4, ARHGEF3, PHLDB3, MNMIP1, PABPN1, ZFHX4, ZCCHC17, ZNF362, CCDC74B, VARS2, STAR, NR2F6, ZNF703, BICRA, HPS1, STK35, PRMT2IP, ITGA10, BCAR1, ZNF280C, GAK, TMPRSS5, OBSCN, ASMTL, AEBP1, HIVEP3, NUBP2, SPECC1, APAF1, SALL2, MXRA8, RNF111, SV2A, ZC3H18, PRXL2A, KCNQ1, TNS4, SSH1, IRS4, ZSWIM6, FAM229A, CRLF1, NAALADL2, NUMA1, ATF5, SOX10, CD4, BPIFB4, MACO1, DMD, FBXO15, PARD6G, PLA2G4D, H2AC15, GAS7, CREBBP, ZNF385A, PTCH2, BMP1, FIZ1, KMT2D, CRBN, WNK4, PUM3, WDR7, EXOC3L1, NHERF4, LRP10, IGFN1, CTDNEP1, TESMIN, RAB11FIP4, NOBOX, ITGB6, PRPH, COL26A1, SDC1, RAD9B, SRGAP3, ZNF281, POTEE, GIPR, CPLX2, ENO4, DMPK, DCHS2, SMYD4, PPM1N, DGKA, GSE1, VSIG8, GARNL3, CREB3, TRAPPC8, FIBIN, HNRNPL, CAMKK1, BLTP3B, FIBCD1, DALRD3, MGAT2, COBL, NRXN2, DPP9, FMN2, ABCA4, RADIL, NDUFV1, COL4A6, PCDH1, PDIA5, KMT5B, KALRN, GPRIN2, SMC1A, HSPA4L, KBTBD4, DDB1, PCDH19, PDZD7, DUSP4, ROBO4, OPLAH, OPTN, NANS, ADAMTS15, PLEKHH1, FGF2, KDM4B, STEAP2, CRNKL1, NEURL4, PODN, GTF2IRD2, CCKBR, CHRNA2, CFAP92, SPEN, IGF2R, ICAM4, COL18A1, COL20A1, LRRC4, H1-1, HSD11B1L, CIITA, TMEM40, CYB5D2, SF3A1, RGL4, LMTK2, NOC4L, GLI1, MARK4, SIRT6, VEGFB, MEIS1, PFKFB4, SND1, SGSM2, SDK1, SHARPIN, TULP3, SLC71A1, FOXB1, PGAP1, SMPD3, MDC1, LANCL2, MECOM, DCHS1, ARHGAP23, TGM6, ADGRA1, ARAF, CCIN, RP1L1, ASIC4, NISCH, DIS3L, TAP2, GRB2, FBXL22, DLL1, PCSK9, UGT1A3, SHROOM3, COL22A1, ARHGEF40, ZFP64, HPSE2, CHD4, DPYSL4, CDKAL1, PTBP1, GATA3, AGAP2, FBXO24, MYCN, KIF26A, EPHB6, CTCF, SIPA1L1, RBFOX1, LRCH4, DNAH14, ITM2C, TDRD12, SH3PXD2A, BEST3, TNS2, SHROOM2, CCN4, TGFBI, TMEM94, CRYBG2, VWA7, CCND3, CYC1, STK10, SNX8, CDC50B, INPPL1, JAK1, SYN2, RNPEPL1, TAF1L, ARHGAP25, DIP2C, MTCL1, PCF11, GALNT17, YIF1A, BTNL9, EOMES, KDELR3, ARID4B, FICD, CERT1, WBP1, EP300, ZFYVE16, THOC1, BEND3, PGAP4, ERN2, UPK2, TCF7, LSR, OGDH, ST3GAL1, PRR22, PCDHGB6, GOLGA2, CYB5R2, RAG2, ITIH1, MEDAG, PTPN21, UTP20, LYG2, MYBBP1A, NFAT5, UBR5, MXRA7, UBB, TNRC6C, ACTC1, SMARCC2, SETD2, CDH1, FRYL, CDK20, MB21D2, ADAMTSL3, JMJD4, RFX5, ZCCHC14, MSL2, MROH2A, SPIDR, FUT3, CASP7, PALM3, FNDC9, ADAM29, VILL, BCL9L, VCF1, NAA40, TXN2, PCP2, ESYT1, ASPG, ZNHIT3, ELK3, SPATA31G1, ZBTB4, PCNT, ZNF17, HABP2, PLXNB2, EMC4, NDUFS7, RHD, TSPAN14, URGCP, LYZL2, HES7, ARID1A, ROCK1, DENND2B, LY6H, SETD5, C1QTNF3, KSR2, KBTBD7, GPC2, LONP1, TET3, LGR4, IQGAP3, CCDC9B, ATP10A, CHLSN, COL5A1, CFAP47
